Paper: PMC6204983
Source: Rummagene, which extracts columns of genes from supplementary tables. Genes are given as human symbols even where the study used another organism, and not in the table's order.

Column: koni-07-11-1507668.nxml--Gene_Name
Caption: (Supp Figure 3B), we found significant differences in the expression of just 8 genes (**Table 2**)  Comparison of recurrent versus newly diagnosed GBM tumors using the Nanostring Pan-Cancer Immune panel. All patients were Dex-naïve at the time of surgery. Of 770 genes on the panel, 527 had average raw counts greater than 50. Eight of these genes have a p-value less than 0.05 and fold change greater than 2. All 8 show loss of mRNA expression in recurrent tumorsCHIT1TLR2MR1THY1CFBSAA1CFIHAMP
Genes (8): CFB CFI CHIT1 HAMP MR1 SAA1 THY1 TLR2
